Source: Rummagene, which extracts columns of genes from supplementary tables. Genes are given as human symbols even where the study used another organism, and not in the table's order.

Genes (10): DPYD, TPMT, CYP2C9, CYP1B1, CYP2C19, CYP2C8, ABCB1, SLCO1B3, CYP2D6, SLC22A2
Column: pone.0170087.s001.docx-1-Gene
Caption: primers, partzymes and probes for the ADME assays are listed in Table A in **S1 File**  Table A. PCR primers, partzymes and probes for ADME SNP assays. Table B. PlexPrime/PlexZyme assays results for ADME SNPs. Table C. PlexPrime/PlexZyme assay results for amplification of MgPa and 23S rRNA genes in serially diluted samples.(DOCX)  Click here for additional data file

Paper: PMC5256879
